Paper: PMC7726833
Source: Rummagene, which extracts columns of genes from supplementary tables. Genes are given as human symbols even where the study used another organism, and not in the table's order.

Column: 1052795_Table4.xlsx-kin_map-xName
Genes (79): ABL1, ABL2, ACTR2, ACVR1, ACVR1B, BLK, BMPR1A, BMPR1B, BMX, BRAF, BTK, CDC42BPG, COQ8A, CSF1R, CSK, DDR1, DDR2, EGFR, FGFR1, FGFR2, FGFR3, FGR, FLT1, FLT3, FRK, FYN, GAK, GCK, HCK, KDR, KIT, LCK, LIMK1, LIMK2, LYN, MAP2K1, MAP2K2, MAP2K5, MAP3K13, MAP3K19, MAP3K2, MAP3K20, MAP3K3, MAP3K4, MAP3K7, MAP4K1, MAP4K4, MAP4K5, MINK1, MST1, MYLK2, MYT1, NEK11, NEK2, NLK, PTK6, RAF1, RET, RIPK2, SBK1, SIK2, SIK3, SLK, SRC, SRM, STK10, STK25, STK26, STK35, SYK, TAOK2, TEC, TESK1, TNIK, TNK2, TXK, ULK3, VRK2, YES1
